Paper: PMC3626266
Gene lists read by software from the paper's tables and supplementary files (Rummagene). Names were converted to human gene symbols, whatever the organism studied; row order is not kept.

Column: v1.xml-TABLE_II-Gene_name
Genes (9): CDK5, FYN, GAK, GSK3B, MAPT, PIN1, PPP3R1, PRKCA, PTEN

Column: v1.xml-TABLE_III-Gene
Genes (5): CDK5, FYN, GAK, PRKCA, PTPA
